Source: Rummagene, which extracts columns of genes from supplementary tables. Genes are given as human symbols even where the study used another organism, and not in the table's order.

Genes (6): GALNT9, KIF26A, HLA-DQB2, SH3TC2, CYP26B1, COL18A1
Column: metabolites-11-00542.nxml--Gene
Caption: the estimate of NIE that did not contain 0 on the log odds scale (**Table 2**)  Methylation–metabolite pairs with significant natural indirect effectsCYP26B1SH3TC2HLA-DQB2GALNT9KIF26ACOL18A1

Paper: PMC8399445
